Paper: PMC4182092
Source: Rummagene, which extracts columns of genes from supplementary tables. Genes are given as human symbols even where the study used another organism, and not in the table's order.

Column: pone.0107101.s002.doc-0-Gene_Name
Caption: in human, including FBN1 (fibrillin 1), KIAA0831 (for details see Mir563 target genes see **Table S2**)  All targeted genes by Mir563 in human. (DOC)  Click here for additional data file
Genes (34): AFF4, ATG14, CALML4, CD83, CLCN5, DCP1A, ETNK2, FBN1, FRAS1, GPAM, HNRNPA2B1, IL33, KCNMA1, KDM6A, KPNA1, MARCKS, MDGA2, METTL8, MINK1, N4BP3, NFAT5, NUDT4, PBRM1, PDE11A, PTCHD1, PTP4A1, RNF111, RPS6KA3, SETBP1, SMURF1, SRSF7, STAC, TRIM2, WNK4
